Source: Rummagene, which extracts columns of genes from supplementary tables. Genes are given as human symbols even where the study used another organism, and not in the table's order.

Genes (13): AFG2A AP3D1 DDX46 HORMAD2 PRPF40A PUF60 RBM25 RBM39 SRSF11 TRIP13 U2AF1 U2AF2 UGP2
Column: nihpp-2023.09.25.559355v1.nxml--Protein

Paper: PMC10557606
